Gene lists read by software from the paper's tables and supplementary files (Rummagene). Names were converted to human gene symbols, whatever the organism studied; row order is not kept.

Genes (422): TGFBR2, GDF7, IL13, CCL5, TNFRSF1A, GDF2, IFNA10, CSF2RB, CCL7, MAPK3, IL12RB2, CD4, IL17D, MPL, PRKACB, TNFRSF1B, CCL8, TNFSF13, GNG3, CCR3, CTF1, NCF1, IL3, GNG12, PIK3R2, IL21R, IL3RA, IFNL3, IFNA8, CCR10, BRAF, TNFRSF10C, IL23A, GHR, IFNGR1, IL36G, IL15, PLCG2, IL5RA, TNFSF15, CCL1, TNFRSF17, TNFRSF13B, NFKBIA, IL20, ROCK2, PLCB3, CRKL, IL9R, CCR8, SOS2, TNFRSF10D, RELA, CXCL16, GRK7, CCL23, ACVR2A, NRAS, CNTF, JAK2, CXCL8, TGFB1, IFNA2, KRAS, FGR, LTBR, CSF2, CXCR6, IL18RAP, CDC42, TNFSF11, CXCL3, IFNG, FOXO3, PIK3R1, IL33, GNB5, TNFRSF10B, IFNE, CSF2RA, ADCY9, PIK3R3, XCL2, IL17B, CCL26, AMHR2, IL1RN, CCL27, HRAS, GRK1, INHBB, NFKB1, INHBC, IL2RB, ACKR4, CCR1, BMP8A, PPBP, NGF, PTK2B, IL31, IFNA4, CCL21, TNFRSF14, CCR5, RAC1, ARRB2, ADCY7, TNFSF8, ADCY8, GSK3A, IFNL1, GNG7, SRC, GRB2, CX3CL1, HCK, IL17RB, GNB2, CCL4, IFNA7, IL6, PREX1, CXCL10, CSH1, IFNAR2, GDF10, GNAI1, IL17RC, CXCR2, BMP2, PIK3R6, ACVRL1, GDF3, CCL11, THPO, GRK2, EDAR, ADCY6, GDF6, IL17C, GRK5, CCR9, CCL28, TNFRSF21, TNFSF12, GNAI3, IL5, GNAI2, GNG5, CRK, IL2RA, IL13RA1, PF4V1, IL9, GNB3, CCR2, PLCB1, IL18, IL19, XCL1, CSF1, TNFSF13B, AKT1, GNAQ, IFNA21, IFNAR1, INHBE, CNTFR, RELT, CCL4L1, IFNA6, IL17RE, RASGRP2, IL10RB, IFNA14, GDF1, EDA, IL6R, CXCL13, GH1, LIFR, IL18R1, ADCY3, FAS, IKBKB, CLCF1, CCL18, RAC2, IFNL2, IFNLR1, CCL13, IFNA5, CXCR5, PRKCZ, CRLF2, IL10, SHC2, EPO, XCR1, NFKBIB, CCL22, GRK4, IL24, BMP8B, RAP1B, IKBKG, CD40, IL11RA, WAS, IL37, CCL3L3, IL7, IL15RA, LEPR, ITK, TNFSF18, CSF1R, STAT3, IFNA1, GNB4, CXCL6, GNG2, CXCL2, CXCL12, CXCR1, TNFSF10, VAV3, IFNK, RAF1, CXCL5, VAV2, CXCL9, CXCL17, IL36A, LIF, IL34, MSTN, PRKCD, PRLR, ELMO1, AMH, TNFSF14, CXCL14, BMP10, RHOA, GNG8, LYN, PIK3CA, PARD3, ADCY5, ACKR3, ARRB1, PF4, CXCR4, TGFB2, IFNB1, CCL3, BMPR1B, IL12B, CCL17, ADCY1, SHC1, BMP4, GDF9, CCL19, SHC3, ACVR1B, JAK3, CCR7, GDF15, CCR6, TNFSF9, BMPR1A, CD40LG, STAT2, TNFRSF11B, IL2RG, GNB1, GNGT1, IL7R, CCL16, CX3CR1, PRKACA, IL1B, TNFRSF6B, IL10RA, PLCB4, TNFRSF18, GSK3B, EDA2R, TIAM1, IL20RA, IL33R, TNFRSF25, GNG11, CCL3L1, PIK3CG, IL17F, IFNA13, CD70, PLCG1, IL22RA1, AKT3, OSM, IL4R, CCL4L2, CD27, IL12A, IL11, IL1A, TNFRSF8, IL12RB1, OSMR, IL2, BCAR1, BMP3, CHUK, IL27, CXCL11, RAP1A, IL36RN, CCL14, DOCK2, STAT1, LEP, INHBA, CSF3, CXCL1, CSF3R, IL21, MAP2K1, SHC4, BMP15, IL23R, GDF5, TNFRSF9, BMP7, IL13RA2, BMP6, PXN, CSH2, IL17RA, TNFRSF13C, PIK3CB, ADCY4, ROCK1, SOS1, LTB, IFNGR2, GRK3, TNFRSF4, GNG13, ACVR1C, CCL24, IL36R, CCL20, PRL, IL36B, TNFSF4, ADCY2, FASLG, IL25, CCR4, IL6ST, IL16, IL38, ACVR1, MAPK1, PIK3CD, IL27RA, NODAL, GNGT2, GNG4, GDF11, VAV1, IL31RA, BMP5, IL22, IL17A, TGFB3, ACVR2B, IFNW1, CCL15, STAT5B, TGFBR1, PLCB2, TNF, TNFRSF11A, NGFR, TSLP, EBI3, IL1R1, IL20RB, TNFRSF12A, TNFRSF10A, TNFRSF19, GRK6, IL1RAP, BAD, GNG10, IL26, PTK2, IL32, IL4, CCL2, PRKCB, BMPR2, CXCR3, IFNA16, IFNA17, CCL25, INHA, PIK3R5, AKT2, RAC3, PRKACG, PAK1, GH2, LTA, EPOR, IL1R2
Column: ppat.1012555.s015.xlsx-Viral_regulation_of_cytokines_n-Total

Genes (1541): GALNS, AGPAT3, COX7A2, PIK3C2A, PLCB4, NDUFS7, PGAM2, PCK1, GALC, DPM2, AK9, ALDOA, CBR3, COX10, GGT1, COX4I1, GAMT, NIT2, PDE8B, AK5, COLGALT2, MLYCD, HMOX2, AKR1B10, PGAM1, HPSE, ALDH1L1, UGT2B28, PLA2G2A, MT-ND2, CHIA, ADCY3, GPX7, GYG2, COX7B2, IDI2, ST3GAL4, GNPDA2, INPP1, ST6GAL1, COQ2, TIGAR, ST6GAL2, HACD1, PNPO, NDUFS8, SHMT2, ACAD8, FADS1, ASH1L, MAT2A, CERS3, DGKI, MOGAT1, MOGS, ATP5PD, GALE, PGM3, MBOAT2, B3GALT6, UQCRFS1, PYGB, ACSS1, PCCB, MMUT, MTHFD1L, GCAT, ST3GAL3, GALNT13, BDH1, DGKE, GPX8, SMPD4, KMT2A, GALNT2, CAD, MT-ATP6, HTD2, PNLIPRP3, PNP, ETHE1, HAO1, ADSL, ADH4, GPX4, SMS, MGAT1, VNN1, SYNJ1, COX7A2L, PDE6G, KYAT3, HCCS, SDHC, ACSM2A, RFK, LARGE2, ST6GALNAC6, GCK, ACP1, EXTL2, SIRT1, CYP27A1, SAT2, NANS, PIGN, C1GALT1, GPX1, PFKFB2, MGAT4B, DPM3, ATP5MF, GANAB, AMDHD1, ACADS, LIPT2, ACADVL, FTCD, ALPG, FBP1, LRAT, HYAL4, CA4, PGK2, PGAM4, MTHFD1, PDHX, PSAT1, MAN2A1, ACSL4, GFPT2, NDUFA5, SMOX, GSR, GLS2, NDUFS6, DNMT3B, LARGE1, COX8C, PLD2, PDE4A, FGGY, GALK2, APIP, KMO, ALDH2, FBP2, MPI, ACP5, NDUFB8, PAFAH1B3, ALG9, NSD2, HK1, PHOSPHO1, ALDH3B2, GPAM, HYAL3, CHPF2, COX6A2, ACOD1, TALDO1, DHRS4L2, PLCZ1, GPT, ACOX3, SRR, PDE6D, FMO3, ATP6V0C, LOC102724560, PGM2L1, NUDT2, MTMR6, AMY1B, B3GNT5, UGT2B7, B4GALT6, NDUFA10, ST3GAL2, APRT, ALG1, POMK, PYGL, DGAT2, ATP6V1C2, RIMKLA, GGCX, ECHS1, RGN, NNMT, NT5M, INMT, ACAA1, ATP5PO, ABO, AK1, AGL, SACM1L, COX6B1, FUT7, ADPRM, PAPSS2, B3GALT1, HSD17B4, BTD, CYP3A7, LPCAT4, CA2, GBA2, ACSL3, ACSBG2, GLUD2, PHOSPHO2, PRDM6, FUT6, PANK1, GALNT11, PLA2G2D, POMGNT1, PRUNE1, CYP8B1, CMPK2, MCEE, UAP1L1, LDHB, ALLC, RDH11, NDST2, AACS, PDE6C, SRD5A2, PDE5A, HSD17B8, PCCA, UPB1, ALDH5A1, B3GALNT1, FASN, PRDM7, LBR, PIP4K2C, G6PC2, ELOVL7, PMM2, GLCE, GPLD1, GGT7, ATP6V1B2, COX4I2, PIP5K1A, PDE9A, ALOX5, SETDB2, AKR1A1, DPYS, UGT1A10, ENO3, ENPP6, FMO1, ALDH7A1, SRM, TMEM86B, ALPP, TPK1, NOS3, DOLPP1, GCLC, ALG8, GATB, BLVRB, CMAS, B3GAT2, LACC1, SARDH, ATP6V0E1, KMT5A, MT-ND4, GYS2, AMPD3, SIRT7, CRPPA, MTHFR, PHYKPL, BCO1, AKR1C1, ITPKA, PLD1, GALNT16, FKRP, PTDSS2, ST20-MTHFS, ACSM2B, FUT1, ELOVL3, KMT2D, COX6A1, TECR, NT5C1B-RDH14, ELOVL1, IDH3A, AMT, NADK, SIRT4, RDH8, IMPDH2, GAA, RPIA, CBS, ADCY7, FMO5, ATP6V0D1, CTPS1, MTMR8, UPP2, KMT5C, HGD, BLVRA, TAT, COX5A, NT5DC4, FIG4, PIGP, CYC1, SDR16C5, CAT, POMT1, UGDH, GSTO1, NT5C3B, GUCY2F, CHKA, UGT2A1, NDUFV2, ALG10, ADPGK, NDUFB2, EBP, CRYL1, DDOST, AK6, ENPP2, CKB, THTPA, AK4, MTAP, CHST10, COX8A, PIGC, PLPP3, CNDP2, GPI, GMPPA, AASS, ATP6V1G3, NME1-NME2, OGDHL, CEL, CHDH, RDH12, INPPL1, GRHPR, MAOA, PTGES3, PI4K2B, NME1, CANT1, PDHA1, ATP5F1A, AGPAT4, ENPP1, ALOX15B, SEPSECS, HYKK, CYP19A1, IMPA1, ALDH1A2, HSD17B1, ME1, ST6GALNAC3, UGT8, GPAA1, IDH2, ENTPD4, MGAT2, CKMT2, COMT, PDE8A, ACACA, CBR4, PTGES, NDUFS3, PPT1, MPST, NANP, ACSL5, SETMAR, NT5C3A, PRPS1, SPTLC3, CAMKMT, NDUFB6, GUCY1A1, ARG2, ASRGL1, ACSM1, CMPK1, CHSY1, NDUFA6, GOT1, NDUFB5, BPNT2, ACOX1, MCAT, SYNJ2, PLA2G12A, IDH1, B3GALT5, BPGM, ENTPD3, CYP2A7, IDO1, GLUD1, NEU2, GGCT, AGK, TKFC, ALDH3A2, LDHAL6B, ABAT, NAT8, CYP27B1, PGS1, LIPG, HSD3B1, GART, GCH1, GK2, GALNT10, GSTA2, POC1B-GALNT4, CA9, AHCYL1, UGT1A7, PIK3CG, ELOVL2, ASPNAT, DHFR, BCAT1, NPR1, DCK, CDIPT, PLCD4, PIGF, TYMS, NOS2, SPTLC2, AMPD1, SDHA, UGP2, NUDT16, FUT2, ACER1, ITPK1, CERS4, HDDC3, ALDH1A3, CA13, CHST8, ACOT1, UCK2, CTPS2, CYP24A1, ALG5, ADH1B, STT3A, NNT, PIP5K1B, DAO, MCCC2, GFUS, GNE, SHPK, DLAT, MCCC1, GADL1, GLYAT, ALAS1, PCK2, HPRT1, ACAT1, TPH1, PKLR, PTEN, CYP26A1, AGMAT, DGKG, BST1, KHK, PCYT1B, UGT1A8, NDUFA8, TGDS, MIF, PLCD3, G6PC1, CYP3A4, RPE, CA6, PAICS, JMJD7-PLA2G4B, PLOD3, GSTM2, ACOT2, GLA, GALNT18, UGT2B4, QRSL1, CHAC1, PGM1, HMGCL, DGKK, GCSH, NAGA, HSD17B6, LANCL1, CA14, HAGH, RENBP, EPRS1, DAD1, VKORC1L1, SCD5, PIK3CA, CA3, CYP11B1, MAN2A2, SUOX, NDUFS4, A4GALT, PIGL, GSTK1, MINPP1, AWAT2, KMT2B, PLA2G4C, LIPF, PRXL2B, AGPAT1, NDUFA3, QDPR, ALDH4A1, HGSNAT, DBH, NMNAT1, ATP6V0D2, GALNT1, SGPP1, HSD3B7, ARSB, HYAL1, GSTM3, TREH, GLS, SUV39H1, C1GALT1C1L, GPAT4, CYP1A1, PDE3A, HACD2, ADH1C, NME4, NSDHL, GCDH, PDE2A, GUSB, SETDB1, SIRT2, UAP1, KYNU, PYCR1, GALNT6, PYCR2, PC, CNDP1, PDE1B, GGT5, IDNK, SDHB, HNMT, GALM, ALDH3B1, CYP2R1, GDPD1, SETD1B, GLUL, GSTA3, ABHD14A-ACY1, ATP6V1E1, MDH2, SETD1A, FH, PLCB2, PIGU, MMAB, PIGT, MVD, MGST1, ATP6V1H, HYI, PKM, PGAP1, PLA2G7, HAO2, PRDM9, LAP3, MTM1, NDST3, B3GNT3, MSMO1, PIGV, COX6C, MGAT5B, PIGW, ADA2, DBT, AFMID, GBGT1, AGPAT5, CHSY3, GUK1, BHMT, CERS2, DOLK, HSD17B7, HSD17B10, GALNT12, GALNTL5, CS, MDH1, DHCR24, COQ6, CSGALNACT1, PRDM2, ALDH6A1, GK, ENOSF1, IDI1, NAMPT, PDE4D, PLA2G4D, CRLS1, PIGG, GUCY2C, HACD3, ENO1, PLA2G2F, PCBD1, UQCRC1, MOGAT3, IL4I1, AZIN2, NDUFA7, MTFMT, PLA2G6, GAPDH, HK3, NT5C1B, AKR1C4, UGT1A3, PIGQ, GSTA5, NDUFA2, PIGY, ASAH2, UGT2B15, ALG10B, CARNMT1, PDE3B, ALPI, B4GALT2, PLCG1, AMY1A, COXFA4L2, PDXP, SDHD, GPX3, MTMR1, FADS2, EZH1, FUT9, DGKD, GALK1, ATP6V0B, ATP5MG, ACSM3, PLCB1, LPIN2, NDUFC1, INPP5K, ELOVL5, ADA, XYLT2, CYP11B2, MT-CO2, GAD1, CKM, ITPKB, PLD4, IMPDH1, HMBS, BCKDHA, ATP5PB, COQ7, ASPDH, PTGES2, PAFAH2, HSD11B1L, CSGALNACT2, ADI1, HK2, PAFAH1B1, GPHN, GSS, NDUFB9, ACER3, ACY1, XYLB, HSD17B2, SORD, UQCRQ, PLAAT3, GGPS1, HSD17B12, UGT2A2, PPCDC, ACADM, PGD, EARS2, ASL, PLA2G4B, ACOT4, RRM1, PIGO, FPGS, NT5C1A, NAGS, MGAT4A, CA5A, TYR, MT-CO3, ARSA, GMPPB, IPPK, PIGK, PIP5KL1, MAT1A, FUT3, ADH5, COX5B, HMGCLL1, PLOD1, ASAH1, PIKFYVE, SDSL, LTA4H, ST6GALNAC1, GALNT5, UPP1, DGKA, PDE7B, LALBA, ACADL, AK7, PIP5K1C, ST8SIA5, CHST9, NDUFA13, PLCB3, PIK3C2G, ACOT12, PCBD2, MGAT4C, GCNT4, SULT1E1, ACO2, PLA2G4E, LDHD, PRPS1L1, PDE6A, SMYD2, DHCR7, LPIN3, UGT2B17, PLA2G5, CYP2C18, MECOM, LDHAL6A, PYCR3, LPCAT2, GDPD3, AUH, ADCY10, MT-CYB, RXYLT1, PNPLA4, AMACR, FUT5, ACSS3, DPYD, LIAS, SEPHS1, EHMT2, ISYNA1, SPHK2, DOT1L, ACSBG1, ALDH9A1, TPO, DGLUCY, CYP2S1, CA8, PLPP1, SGMS2, FHIT, TYRP1, GBE1, DDC, CPOX, MGAM2, RIMKLB, ALOX12, MGST2, ACSM4, OLAH, CERS1, UGT1A6, ALG14, HEXB, OTC, PGP, KMT2C, PSPH, ENPP7, ATP5PF, ATP6V0E2, PIK3CB, CERK, PIGS, PDXK, ENPP4, NSD3, PDE1C, CYP26B1, PIGH, NME2, ALDH3A1, TH, HLCS, MTHFD2L, UGT1A1, EZH2, SETD7, AGXT2, URAD, PAFAH1B2, NDUFA1, DNMT1, FCSK, PNPLA3, CA12, MGAT5, ENTPD2, AGPAT2, NDUFS5, SGMS1, AADAT, TKTL1, MVK, MBOAT1, POMGNT2, IPMK, PIGX, TXNDC12, PEMT, ADCY2, ATP5MC1, AKR1D1, PFKFB1, NFS1, PDE1A, GALNT8, PAPSS1, NPR2, CSAD, PLCG2, CYP4F3, SUCLG1, ACP2, ETNK2, ATP6V1E2, CYP2W1, ABHD16A, PLPP2, GSTO2, B3GALNT2, GSTT2, ALDH1B1, PPCS, PIGM, HPD, HSD3B2, LIPT1, KMT2E, SUCLA2, MAT2B, GALNT4, GPAT3, PLA2G2E, OXCT2, COASY, ANPEP, PLA2G1B, ALOX15, TBXAS1, ADH7, A3GALT2, TKTL2, GMDS, PLOD2, NUDT9, GATC, MAOB, PANK3, ALDH18A1, GLYCTK, PPOX, RDH10, PLA2G4A, BAAT, PDE7A, ADCY9, AHCY, ALG2, HSD11B2, AHCYL2, NME6, DGKZ, ATP5F1D, NADSYN1, CKMT1A, INPP5E, ACSL6, ADCY8, CYP3A7-CYP3A51P, SETD2, SQOR, OCRL, CYP2U1, ST3GAL5, ACYP1, GCNT1, PIK3C3, B3GNT4, RBKS, CHPF, MT-ND4L, L3HYPDH, IDH3B, ASMTL, PLA2G10, ALDOC, PEDS1-UBE2V1, CKMT1B, SMPD3, P4HA3, AKR1C3, TK1, ALDH1A1, NDUFV3, CYP2C19, ENTPD6, AK2, GDA, UQCR11, PLB1, PAH, DPM1, NT5C2, FPGT, AOC2, UXS1, UQCRH, COX11, KL, NDUFC2, PTDSS1, TDO2, ST6GALNAC2, ODC1, AKR1B1, ATP6V1B1, DEGS1, ENOPH1, PMM1, RDH16, AGXT, XDH, SUV39H2, EHMT1, HSD17B3, LPCAT1, FOLH1, PMVK, PIPOX, COX17, PTS, UQCRC2, ELOVL6, B3GAT3, RRM2B, ALAD, IVD, CDS1, PDHB, ST6GALNAC4, GSTT2B, LSS, GLO1, NDUFV1, STT3B, UCK1, MTMR4, DGKQ, NAGLU, NDST1, PNLIPRP2, HDC, CYP17A1, CYP7A1, GLDC, PLA2G2C, SEPHS2, KMT5B, AMY1C, CD38, ATP5ME, TUSC3, PDHA2, ADCY4, HPGDS, NPL, NMRK1, ADCY6, HMGCS2, HEXD, GALNT9, HKDC1, ASNS, ADSS1, PDE10A, DERA, HMGCR, DHFR2, HADH, DHRS9, CPS1, NEU3, GPX5, ITPKC, ATP6AP1, GALT, ATP5MC3, ALDOB, LCLAT1, ATP6V0A1, B3GALT2, PIK3C2B, QPRT, GSTA4, COX6B2, PTGS2, PDE6H, NMNAT2, CHKB, HADHA, L2HGDH, ATP5F1E, UMPS, P4HA1, B3GAT1, UQCRHL, NDUFB3, PTGDS, DLST, NDUFA11, CDO1, SELENBP1, PI4KB, ADSS2, SUCLG2, CBR1, ACLY, VKORC1, CYP3A5, ACACB, MAN1A2, B4GAT1, GOT1L1, ESD, SC5D, AASDHPPT, PDE11A, CYP2A6, GNPNAT1, G6PD, PLCH2, GSTM4, TRIT1, NDUFS1, GAPDHS, MRI1, CYP51A1, PYGM, G6PC3, GMPR, CMBL, NMRK2, CA5B, GGT6, FECH, GCLM, SMPD2, AGPS, GALNT3, GYS1, PLA2G4F, SMYD1, PTGS1, DUT, ATP6V1G1, PIP4K2B, GMPR2, MGLL, CYP2B6, SRD5A3, MT-CO1, GATM, PISD, ACMSD, MTHFD2, GPX6, MOCOS, SCP2, GBA3, DHDH, PRODH2, COLGALT1, TMLHE, MAN1B1, EXT2, DLD, ASPA, GSTP1, B4GALNT1, ALOXE3, PI4KA, FUT8, PLA2G12B, PEDS1, GCNT2, GSTA1, ALDH1L2, PIGB, NT5E, NDUFB10, UGCG, GUCY1A2, FDFT1, GPAT2, HIBCH, LDHC, DCT, MARS1, MARS2, CYP2C8, LTC4S, IDO2, MGAT3, B3GALT4, NT5C, ACADSB, UGT2A3, PFKM, MT-ND3, MOCS1, TPI1, SPTLC1, SCLY, GAD2, ENO2, ATP6V0A4, NDST4, VNN2, PI4K2A, SPAM1, B4GALNT3, GUCY1B1, SGPL1, PFKFB3, ACOX2, FLAD1, DEGS2, RDH5, NQO1, PPAT, UROS, NAT2, EHHADH, CYP11A1, HMOX1, NAT1, PDE4B, SLC27A5, B3GNT6, HEXA, GALNT14, RPN2, MIOX, ATP4B, HIBADH, PLCH1, CYP1A2, SLC33A1, B4GALT3, CA7, GAL3ST1, HACD4, FDPS, AK8, RDH13, COQ3, ACAT2, GOT2, PLA2G3, PFKL, LDHA, NDUFS2, MTMR14, PNLIPRP1, NME7, ADO, ASMT, ADCY1, ATP6V1C1, MT-ND5, GNMT, GSTM1, H6PD, LRTOMT, ATP6V1D, HPSE2, MGAM, EXTL1, BBOX1, HADHB, ALG13, LCT, CERS6, DDO, FKTN, GNS, SHMT1, B4GALT4, ALAS2, COX15, IDS, ETNK1, INPP4B, DSE, GMPS, ACO1, INPP4A, ACSM5, MT-ND1, FAH, DMGDH, OXSM, PLCD1, CDA, GSTT1, ST6GALNAC5, AOC3, PDE6B, PFAS, RRM2, EXTL3, NUDT12, PNMT, RPE65, NDUFB4, COXFA4, NUDT5, IDUA, NOS1, OPLAH, TM7SF2, PIP4K2A, CEPT1, ADH6, CYP2J2, PRODH, PHGDH, SCD, SIRT6, PCYT1A, ACSM6, MT-ATP8, CYP26C1, NDUFAB1, AOX1, BHMT2, CYP2E1, DHODH, GUCY2D, HOGA1, UGT2B10, ATP4A, B4GALT1, SI, PFKP, ALOX12B, OXCT1, ATIC, PPT2, OGDH, ELOVL4, BCKDHB, TKT, ALG3, NAGK, SPR, DTYMK, DPAGT1, PIK3CD, SELENOI, CYP21A2, ATP5F1C, DGKH, UCKL1, NDUFC2-KCTD14, AMDHD2, INPP5F, ARG1, ASS1, NME3, ADK, STS, DGAT1, ACSL1, MGAT4D, ATP5F1B, UQCR10, NSD1, ATP6V1F, PIGA, TK2, TCIRG1, GCNT3, PRPS2, AMD1, ACSS2, ADH1A, POMT2, HDDC2, SMPD1, FMO4, ST3GAL6, PGM2, UGT1A4, NDUFA9, AOC1, SPHK1, ACOT8, ACYP2, ALPL, AMY2B, ATP12A, CHIT1, AANAT, ST3GAL1, XYLT1, GALNT15, ENO4, MTMR7, PDE4C, UQCRB, ITPA, EPHX2, AMY2A, PNPLA2, UGT2B11, SAT1, GPX2, NAPRT, GALNT17, PLAAT2, NMNAT3, SGPP2, CYP4F8, ALG6, GYG1, SMYD3, NADK2, NEU1, MAN1C1, EXT1, PRDM16, PCYT2, PLCE1, CARNS1, MAN1A1, COX7B, PTGIS, ATP6V0A2, MTR, DCTPP1, PANK2, ACAA2, UROC1, B4GALNT4, SGSH, QARS1, NDUFB1, MOGAT2, INPP5B, DGUOK, GBA1, TST, GSTZ1, SIRT3, ATP6V1G2, NDUFB11, CDS2, ALG12, UGT1A5, IMPA2, ME3, B4GALT7, PGK1, ST8SIA1, ENTPD8, HAL, MECR, GPT2, COX7A1, CYP2C9, HMGCS1, DNMT3A, AMPD2, MTHFS, GSTM5, NDUFB7, FAHD1, PRDX6, SRD5A1, SULT2B1, ALG11, CTH, HYAL2, CHPT1, INPP5A, COQ5, DGKB, LPIN1, B3GNT2, MTMR2, HAAO, RPEL1, IDH3G, ATP6V1A, ENTPD1, CHAC2, BCAT2, KYAT1, PLD3, ADCY5, OAT, MOCS2, INPP5D, MGST3, ATP5MC2, B4GALT5, GALNTL6, SIRT5, CA1, PGLS, NTPCR, ECHDC1, ACER2, ENTPD5, GLB1, FMO2, NEU4, INPP5J, NDUFA12, DHTKD1, MTMR3, DCXR, CYP4F2, GNPDA1, P4HA2, GFPT1, BPNT1, MPPE1, MT-ND6, UGT1A9, TYMP, ACSF3, ETNPPL, KDSR, UROD, CYCS, PNLIP, TPH2, RPN1, DHRS4, FUT4, DCTD, SQLE, LIPC, HSD11B1, ALDH8A1, GANC, GALNT7, COX7C, CERS5, DHRS3, C1GALT1C1, SDS, ENPP3
Column: ppat.1012555.s015.xlsx-Metabolic_pathways-Metabolic_pathways

Genes (24): HS3ST3A1, B3GAT3, EXT2, HS3ST2, HS2ST1, B3GALT6, B4GALT7, EXTL1, HS6ST2, EXTL2, NDST4, HS3ST3B1, GLCE, HS3ST5, HS3ST1, EXTL3, EXT1, HS6ST3, XYLT2, NDST3, HS6ST1, NDST2, XYLT1, NDST1
Column: ppat.1012555.s016.xlsx-Glycan_metabolism-Glycosaminoglycan_biosynthesis_-_heparan_sulfate_heparin

Genes (103): CPA2, COL12A1, COL26A1, PGA5, KCNJ13, COL14A1, COL5A2, DPP4, SLC8A2, COL7A1, ACE2, ATP1B1, SLC38A2, COL9A3, COL10A1, CELA3B, COL3A1, SLC3A1, COL24A1, KCNQ1, COL4A3, COL27A1, PRSS1, COL1A1, COL13A1, COL25A1, CPB1, FXYD2, PGA3, PRSS3, SLC15A1, COL4A5, COL8A1, PGA4, COL6A1, COL17A1, KCNN4, XPNPEP2, ATP1A2, KCNE3, SLC1A5, SLC7A7, SLC8A1, SLC9A3, SLC36A1, ATP1B2, COL21A1, PRCP, CPB2, SLC8A3, ELN, CTRB1, COL18A1, SLC36A4, COL5A3, PRSS2, SLC36A3, COL6A6, ATP1B3, COL28A1, SLC36A2, CELA3A, CPA1, SLC7A8, COL22A1, COL2A1, COL23A1, COL20A1, ATP1A3, COL6A5, MEP1B, SLC16A10, COL4A1, COL11A2, COL4A6, CTRL, COL16A1, COL9A2, COL19A1, KCNK5, COL9A1, CELA2B, COL4A2, CTRB2, COL1A2, COL15A1, MEP1A, COL6A3, COL11A1, COL8A2, COL4A4, ATP1B4, ATP1A4, MME, SLC6A19, COL6A2, CELA2A, COL5A1, SLC1A1, SLC7A9, CPA3, ATP1A1, SLC3A2
Column: ppat.1012555.s016.xlsx-Protein_biosynthesis_and_metabo-Protein_digestion_and_absorption

Genes (75): ACO2, GPT, GOT2, PSPH, TKTL2, MAT2B, ENO3, GOT1, PAH, ASS1, CBS, ALDH18A1, IDH3B, CTH, IDH2, BCAT1, TKT, MTR, CPS1, IDH1, ACO1, PRPS2, GPT2, PGK2, GLUL, PC, ALDOA, PHGDH, PYCR3, ASL, NAGS, MAT1A, PFKM, TPI1, SDS, SHMT1, PFKP, ALDOB, IDH3A, PGAM4, BCAT2, RPEL1, CS, ACY1, TKTL1, TALDO1, PKM, PSAT1, ABHD14A-ACY1, ENO4, ENO1, OTC, PYCR2, ALDOC, ENO2, ARG1, IDH3G, GAPDH, SHMT2, GOT1L1, MAT2A, PRPS1, PRPS1L1, PYCR1, SDSL, ASNS, PFKL, RPE, PGAM2, PKLR, PGK1, RPIA, ARG2, LOC102724560, PGAM1
Column: ppat.1012555.s016.xlsx-Protein_biosynthesis_and_metabo-Biosynthesis_of_amino_acids

Genes (178): PRPS2, GAPDH, PGAM2, COL6A6, GPT2, COL25A1, SLC3A1, COL5A1, PGAM1, PRCP, PRSS2, COL6A5, PC, MTR, IDH3G, SDSL, ELN, MAT2B, ATP1B4, CTH, ENO2, SHMT2, PHGDH, PGAM4, ATP1A3, COL26A1, CPA3, KCNQ1, CPA2, CELA2A, COL4A5, ALDOB, COL27A1, ATP1A4, COL9A3, SLC15A1, ARG2, SHMT1, COL9A1, GOT1L1, IDH3B, MAT1A, GPT, BCAT1, COL7A1, ABHD14A-ACY1, COL8A1, KCNN4, SLC8A3, SLC8A1, RPIA, ASNS, COL19A1, COL6A3, PFKP, COL18A1, COL16A1, PKLR, PGA3, COL1A1, COL20A1, SLC38A2, ASL, CTRB1, COL4A2, ATP1B3, NAGS, IDH3A, COL21A1, DPP4, CBS, KCNE3, ALDH18A1, ENO4, CTRB2, PGA5, CS, PAH, PRSS1, SLC16A10, ENO3, COL12A1, CPA1, ATP1B2, RPEL1, COL4A1, COL4A6, SLC1A1, ATP1B1, SLC36A3, COL10A1, ASS1, ACE2, COL9A2, KCNK5, PGK2, CELA2B, COL8A2, SLC3A2, COL1A2, ACY1, SLC1A5, ATP1A1, PGA4, COL6A2, RPE, PYCR2, COL23A1, CPB2, OTC, ATP1A2, MEP1B, COL17A1, PFKL, COL11A2, GOT1, PKM, COL15A1, MME, TKTL2, BCAT2, COL28A1, COL3A1, IDH2, ACO1, KCNJ13, GLUL, SLC7A8, ALDOA, PRPS1L1, ARG1, LOC102724560, TALDO1, PGK1, XPNPEP2, TKTL1, PYCR3, ENO1, PSPH, CTRL, SLC6A19, COL4A3, SLC36A1, COL13A1, TKT, CELA3B, PSAT1, MEP1A, TPI1, COL14A1, CELA3A, COL4A4, COL22A1, SLC9A3, COL2A1, SDS, COL5A3, GOT2, SLC7A7, COL6A1, SLC8A2, ALDOC, CPS1, PYCR1, SLC36A2, PRPS1, COL5A2, COL11A1, FXYD2, COL24A1, SLC36A4, CPB1, PFKM, IDH1, PRSS3, SLC7A9, ACO2, MAT2A
Column: ppat.1012555.s016.xlsx-Protein_biosynthesis_and_metabo-Total

Genes (46): CACNA1G, SOCS1, CACNA1A, IRS4, MAFA, HK1, MAPK9, IKBKB, PRKCD, CACNA1C, MAPK10, PIK3CD, PIK3R2, INS, SLC2A2, SOCS3, HKDC1, SOCS2, PKM, HK3, PKLR, TNF, MAPK1, PDX1, PIK3R1, SLC2A4, CACNA1B, MAPK8, IRS2, ADIPOQ, CACNA1E, KCNJ11, PRKCE, INSR, IRS1, GCK, MAPK3, PRKCZ, SOCS4, PIK3CA, PIK3R3, HK2, MTOR, ABCC8, PIK3CB, CACNA1D
Column: ppat.1012555.s016.xlsx-Endocrine_and_excretory_system-Type_II_diabetes_mellitus

Genes (100): FN1, COL4A2, TGFBR1, RELA, PLCB3, JAK2, CASP3, MMP2, KRAS, ICAM1, MAPK1, AKT3, COL1A2, TGFB2, VEGFA, PLCE1, PRKCD, CDK4, EGR1, COL4A6, DIAPH1, PIK3R3, PIK3R2, F3, SMAD3, MAPK8, TGFB1, PIK3CA, COL4A4, PRKCE, HRAS, PLCB1, EDN1, COL4A5, TGFB3, THBD, BCL2, IL1A, NFATC1, MAPK3, BAX, PIM1, NOS3, PLCD4, IL6, CYBB, PRKCB, MAPK13, SELE, IL1B, SMAD2, MAPK9, NFKB1, VCAM1, MAPK12, TNF, PIK3CD, PLCD3, PRKCA, MAPK10, CDKN1B, COL3A1, PIK3CB, SMAD4, COL4A1, MAPK14, JUN, PLCB2, PLCG2, STAT1, FOXO1, COL4A3, AGT, CDC42, TGFBR2, AKT2, CXCL8, PIK3R1, STAT5A, SERPINE1, VEGFB, PLCB4, CCL2, VEGFC, MAPK11, NOX4, STAT5B, PLCG1, NRAS, PRKCZ, COL1A1, STAT3, AKT1, CCND1, VEGFD, NOX1, PLCD1, RAC1, AGER, AGTR1
Column: ppat.1012555.s016.xlsx-Endocrine_and_excretory_system-AGE-RAGE_signaling_pathway_in_diabetic_complications

Genes (137): PRKAA2, PYGM, PDE3B, HK1, RPS6KB2, SH2B2, CRK, SOCS2, SOS2, GYS2, FBP2, ARAF, MKNK2, SREBF1, CALM1, MTOR, CALM2, CALM3, PRKAG1, PTPRF, PPP1R3F, PRKAR1A, PIK3CD, PTPN1, INPPL1, CALML4, PRKCZ, GCK, GSK3B, RPTOR, PKLR, HK2, LIPE, PRKAG2, IRS1, FOXO1, PIK3R3, PHKA1, PDPK1, INPP5A, PRKAB2, PPP1CB, RPS6KB1, NRAS, RAF1, CRKL, PCK2, SOCS1, EIF4E, MAPK9, HK3, PHKA2, ACACB, TSC1, RAPGEF1, PPP1R3A, IKBKB, SHC4, CALML6, KRAS, RHOQ, MKNK1, AKT1, SHC3, SLC2A4, PPP1CC, TSC2, PPARGC1A, ACACA, MAP2K1, EIF4E1B, PYGL, FASN, PRKAR1B, PHKG2, PHKG1, PYGB, SOCS4, HKDC1, PRKAR2B, PPP1R3D, SORBS1, PPP1CA, PIK3CB, PRKAG3, MAPK3, IRS2, G6PC3, PRKACG, CBLB, FLOT1, IRS4, PIK3R2, TRIP10, PIK3CA, GYS1, EXOC7, G6PC1, CBL, PRKAR2A, PHKB, PRKAA1, PRKACA, AKT2, CALML5, CALML3, EIF4E2, SHC1, FBP1, PPP1R3C, RPS6, PRKACB, PRKAB1, ELK1, INSR, PIK3R1, PPP1R3B, MAPK8, MAPK1, SHC2, EIF4EBP1, PPP1R3E, RHEB, FLOT2, BRAF, GRB2, SOS1, AKT3, INS, G6PC2, MAP2K2, HRAS, BAD, MAPK10, PRKCI, SOCS3, PCK1
Column: ppat.1012555.s016.xlsx-Endocrine_and_excretory_system-Insulin_signaling_pathway

Genes (23): ATP1A1, SLC25A10, ATP1B4, PCK1, AQP1, ATP1A2, GLUD1, GLS, SLC38A3, ATP1B1, PCK2, SLC4A4, ATP1B3, ATP1A4, SLC9A3, CA2, CA4, ATP1A3, GLUD2, ATP1B2, FXYD2, GLS2, MDH1
Column: ppat.1012555.s016.xlsx-Endocrine_and_excretory_system-Proximal_tubule_bicarbonate_reclamation

Genes (53): PRKCA, DNM1, KLK2, ATP1A2, SLC8A3, AP2M1, AP2A2, ATP2B4, ATP1A3, ATP2B3, PRKACA, CLTCL1, VDR, PRKACB, KLK1, GNAS, CLTC, PRKCB, ADCY9, CLTA, DNM3, GNAQ, ATP1B1, CLTB, PRKCG, AP2S1, PTH1R, PTH, ATP2B2, ATP1B2, ATP1B3, PLCB1, AP2A1, FXYD2, KL, DNM2, RAB11A, ATP1A1, AP2B1, ESR1, SLC8A2, ATP1B4, ATP1A4, SLC8A1, PRKACG, ADCY6, ATP2B1, BDKRB2, CALB1, TRPV5, PLCB4, PLCB2, PLCB3
Column: ppat.1012555.s016.xlsx-Endocrine_and_excretory_system-Endocrine_and_other_factor-regulated_calcium_reabsorption

Genes (106): RUNX2, MAPK3, GCM1, ITPR2, CYP24A1, MMP13, BCL2, HBEGF, ITPR3, CREB3L3, PLCB3, PLCB2, SOST, GNAS, PDE4C, PDE4A, MEF2D, ARRB1, ADCY8, GNA12, BGLAP, ADCY4, TNFSF11, ADCY7, RHOA, ADCY5, PRKACB, ADCY3, ADCY1, ADCY9, PTH, TRPV5, ATF4, PRKCG, RXRB, PLCB1, BRAF, CYP27B1, PDE4D, GNA11, LRP5, CREB1, MMP14, GNA13, MEF2C, ARAF, FGF23, MMP17, PLCB4, AKAP13, MMP25, RAF1, MEF2A, SP1, PTH1R, ARRB2, CREB3L1, MAFB, ITPR1, VDR, ADCY6, EGFR, ARHGEF11, GNAI1, CREB3, SLC34A1, MMP15, CASR, MMP24, GNAI2, PDE4B, RXRG, ATF6B, PRKCB, EGR1, SLC34A2, ARHGEF1, GNAQ, LRP6, KL, PLD1, ATF2, CREB3L4, FGFR1, MAPK1, NACA, PLD2, GATA3, CDKN1A, PRKCA, MMP16, GCM2, ADCY2, PTHLH, FOS, GNAI3, PRKACG, JUND, NR4A2, MAP2K1, SLC34A3, NHERF1, CREB5, RXRA, PRKACA, CREB3L2
Column: ppat.1012555.s016.xlsx-Endocrine_and_excretory_system-Parathyroid_hormone_synthesis_secretion_and_action

Genes (366): AKAP13, COL4A4, PTH, BCL2, SMAD2, PLCG1, EIF4E, RXRA, PRKAG1, CALML6, PRKAR2A, MEF2D, PLCE1, NFATC1, VEGFD, PLCB3, COL3A1, IRS4, SLC4A4, CLTCL1, CCL2, TSC2, MKNK1, PRKCG, MAP2K1, PIK3R3, BRAF, AP2M1, COL4A3, PTPN1, MAPK13, COL1A1, MMP16, PRKAG3, ARAF, TRPV5, TSC1, IL1A, SLC2A4, PRKAR1B, PRKAB2, CALML5, KLK1, JUN, GCM2, CASR, PKM, INPP5A, CREB3, PRKAR1A, ATP1A3, MMP13, FBP1, CYP24A1, VEGFB, EDN1, PPP1CB, CDKN1B, VEGFA, CACNA1G, CREB1, LIPE, GYS1, INS, GNA12, PIK3CD, PCK2, EGR1, ATP1A2, PTH1R, GCM1, CACNA1C, EIF4EBP1, SLC2A2, PRKCD, HK1, RUNX2, PRKCB, TGFBR1, NFKB1, CREB3L2, VCAM1, FGFR1, EGFR, STAT5A, RHEB, FN1, PLCD4, IL6, FLOT2, AP2A1, PYGM, ICAM1, MAPK12, FGF23, PIK3R1, G6PC3, TNF, VDR, PPP1CA, MAPK8, RPTOR, ATF6B, PDX1, ATP1A1, ELK1, NOX1, PYGB, PKLR, HKDC1, PRKAA2, AQP1, GRB2, CALML4, ATP2B3, CYP27B1, GNAS, RXRB, GLS2, CALM3, PPP1R3B, CLTC, PLCD1, CLTA, FASN, CCND1, COL4A1, RXRG, ADIPOQ, AP2S1, PRKCE, AP2A2, RHOQ, SMAD4, INSR, MAFA, ATP1B1, CLTB, HK3, SOCS2, CREB3L4, JUND, PHKG1, ABCC8, PLCB1, CBL, CACNA1E, SMAD3, CACNA1A, MMP15, DNM1, PPP1R3D, CASP3, PHKA1, PRKACG, MAPK3, SOCS4, ACACA, GNAI2, TGFBR2, ATP1A4, GLS, PDE4D, PRKCZ, CALM1, CALB1, PLD2, IRS1, AKT3, SREBF1, COL4A5, SOST, RPS6KB1, CACNA1D, NOS3, PRKCI, BAX, GNA13, PTPRF, PHKA2, HBEGF, CRKL, SHC1, PPP1CC, CXCL8, PRKAB1, ADCY2, ATP2B1, PCK1, FXYD2, TGFB3, SELE, HRAS, PPP1R3A, MAPK9, NACA, RAPGEF1, MAPK1, ADCY8, SOCS3, AGT, FOS, CBLB, CYBB, AP2B1, SLC8A2, JAK2, COL1A2, SLC34A2, SHC4, EIF4E2, SLC34A3, MDH1, KLK2, SOS1, ACACB, RAF1, AGER, ARRB2, G6PC2, ARHGEF11, TNFSF11, FOXO1, ITPR3, RAC1, PLCB4, IRS2, MTOR, CDK4, SLC38A3, PPP1R3C, PRKAG2, ATP2B4, EIF4E1B, ATP1B4, BGLAP, PRKCA, STAT1, CA4, CRK, GNA11, ARHGEF1, NHERF1, PTHLH, SLC8A1, SORBS1, SHC3, PHKB, NR4A2, MMP25, SLC25A10, CA2, NOX4, MMP2, INPPL1, GATA3, RAB11A, AGTR1, DNM3, SLC9A3, AKT2, FBP2, KL, GLUD1, ITPR1, PLD1, AKT1, GNAI3, ADCY4, CALML3, ATP1B2, GYS2, ATP2B2, MAP2K2, ADCY1, PIK3CA, ADCY5, MAPK11, VEGFC, RELA, SP1, ADCY9, MMP14, ADCY3, GSK3B, HK2, PLCB2, STAT3, MEF2A, THBD, PDE4B, FLOT1, KRAS, SERPINE1, PIK3CB, IL1B, TGFB1, GNAQ, CREB5, PHKG2, STAT5B, MAPK14, RPS6, LRP6, CALM2, TGFB2, CDC42, EXOC7, SOS2, F3, PDPK1, ITPR2, PRKACA, PIM1, MAFB, COL4A6, GNAI1, PRKAA1, BAD, GCK, CDKN1A, PIK3R2, PRKACB, PPARGC1A, MKNK2, SHC2, BDKRB2, PPP1R3E, PDE4A, GLUD2, NRAS, ADCY6, CREB3L3, RHOA, PLCD3, CACNA1B, ATF2, PDE4C, G6PC1, ESR1, MMP24, TRIP10, CREB3L1, PLCG2, COL4A2, MEF2C, KCNJ11, PRKAR2B, PPP1R3F, DIAPH1, SH2B2, IKBKB, PDE3B, SLC8A3, MAPK10, SLC34A1, ADCY7, ATP1B3, SOCS1, LRP5, ARRB1, DNM2, MMP17, RPS6KB2, ATF4, PYGL
Column: ppat.1012555.s016.xlsx-Endocrine_and_excretory_system-Total

Genes (95): GREM1, PPP2R1B, ACVR2B, SMAD4, RGMB, ID1, CHRD, LTBP1, TGIF1, LEFTY2, MYC, BMP5, SMAD7, FMOD, EP300, NEO1, ROCK1, MICOS10-NBL1, PITX2, RBL1, RPS6KB1, BMPR1B, CDKN2B, ID3, INHBC, BMP6, TGFB1, NOG, IFNG, SMURF2, TFDP1, ACVR2A, PPP2R1A, THSD4, BMP2, IGSF1, BMP8B, TGFB2, RPS6KB2, PPP2CA, INHBE, SMAD5, RBX1, LEFTY1, HJV, SMAD2, ACVR1, FBN1, HAMP, ZFYVE16, GDF7, RHOA, RGMA, BMPR1A, GDF5, AMH, BAMBI, SMURF1, SKP1, ID4, BMP7, BMPR2, TGIF2, NBL1, SMAD3, E2F5, TGFB3, ZFYVE9, ACVR1C, TGFBR2, FST, SP1, GREM2, SMAD1, TGFBR1, THBS1, INHBA, SMAD6, BMP4, GDF6, TNF, ID2, DCN, NODAL, CREBBP, MAPK1, CUL1, ACVR1B, E2F4, BMP8A, SMAD9, INHBB, MAPK3, PPP2CB, AMHR2
Column: ppat.1012555.s016.xlsx-TGF-beta_signaling_pathway-TGF-beta_signaling_pathway

Genes (86): F9, CFHR4, SERPINF2, BDKRB2, F12, F11, ITGAX, F2, C4A, CFB, CFD, F2RL2, C1QC, PROCR, SERPINC1, F13A1, MBL2, C1S, C4BPA, SERPINA1, PLG, F2RL3, CD46, SERPING1, C7, CFHR2, F13B, C9, CFHR1, CPB2, FGB, MASP2, F5, KLKB1, CR1L, CFHR5, PROC, MASP1, VTN, FGG, C2, C3, PLAU, CD59, SERPINE2, CD55, TFPI, C3AR1, CLU, ITGB2, CR2, CFHR3, CFH, C1QA, C5, PLAUR, A2M, F2R, VWF, C4B, C1R, VSIG4, BDKRB1, SERPIND1, KNG1, C8G, SERPINE1, CFI, PROS1, SERPINB2, C1QB, CR1, C8B, FGA, C5AR1, C6, C4BPB, SERPINA5, F7, F10, F3, C8A, THBD, ITGAM, F8, PLAT
Column: ppat.1012555.s016.xlsx-Complement_and_coagulation_casc-Complement_and_coagulation_cascades

Genes (89): ADCY7, FXYD2, SLC4A2, UGT2A2, ABCB1, HMGCR, PRKACB, ABCC4, AQP4, SLC2A1, KCNN2, UGT1A3, UGT2B17, UGT2A1, SLC51A, SLCO1B1, UGT1A6, ATP1B4, ABCG5, EPHX1, UGT1A7, UGT2B4, UGT2B10, NR1H4, ABCB4, SLC51B, RXRA, AQP1, SLC10A2, SLC9A1, SLC4A4, UGT2B7, CFTR, UGT1A8, UGT1A1, SLCO1B3, SCARB1, ATP1B3, SLCO1A2, UGT2B15, SLC5A1, ABCC3, GNAS, UGT2A3, ADCY5, AQP8, SCT, SLC9A3, ATP1A4, SCTR, UGT1A10, UGT2B28, ATP1B2, ADCY6, LDLR, ADCY8, ADCY1, ATP1A2, SLC4A5, CA2, UGT2B11, AQP9, PRKACA, ABCC2, ADCY9, ABCG8, SLC22A8, UGT1A4, BAAT, ATP1A1, ABCB11, SLC22A7, CYP3A4, ADCY4, ADCY3, ATP1A3, UGT1A5, PRKACG, ADCY2, SLC27A5, NR0B2, UGT1A9, ABCG2, SLC10A1, ATP1B1, SULT2A1, CYP7A1, SLC22A1, NCEH1
Column: ppat.1012555.s016.xlsx-Bile_secretion-Bile_secretion

Paper: PMC11426526 (part 7 of 9)
